Paper: PMC8423122
Source: Rummagene, which extracts columns of genes from supplementary tables. Genes are given as human symbols even where the study used another organism, and not in the table's order.

Column: main.pdf-15-Decile_group
Genes (6): ACKR2 CENPX DIO2 DIO3 MAB21L3 UBA7
